Paper: PMC7791959
Source: Rummagene, which extracts columns of genes from supplementary tables. Genes are given as human symbols even where the study used another organism, and not in the table's order.

Column: 41392_2020_406_MOESM3_ESM.xlsx-Table_S3-1-Unnamed_1
Caption: sites (185 upregulated, 15 downregulated) were differentially expressed (BH-adjusted p-value < 0.01, Supplementary Fig. **S3**)  Supplementary Table S3
Genes (1042): PFAS, VDAC1, F8A1, HSCB, TOR1B, SON, ATP5MK, NT5DC1, COX5A, TMOD3, BCKDHA, SEC23IP, ABCC3, HSP90AA1, RNF213, FARS2, CALCOCO2, VPS45, GNE, DDX5, MAN1A1, RABAC1, C1QBP, LDAH, FARP1, BNIP1, MIPEP, DNAJB1, TMOD1, SEC24D, LARS2, CCDC22, NUFIP2, CNPY4, CTH, EGFR, SMU1, TMED1, PLOD1, PRORP, PCYT1A, SLIRP, NAT10, NEK9, SMAD2, VPS52, SULT1A4, EIF2S3, TACC1, HPCAL1, ANXA7, AMFR, CAPRIN1, MMAA, SYTL4, RBPMS, MAPK14, LMNB2, TFB2M, AKR7A3, GLRX5, VDAC2, M6PR, CYP27A1, PVR, PRPF31, LAMB1, SRCIN1, KIAA0319L, KDSR, COQ3, TOP2B, NDUFS8, LARP4, RAB27A, MRPL38, PALM2AKAP2, AGK, NUP133, TOMM6, HOOK1, DHODH, CTNNA1, MRPL39, PPFIBP2, SYAP1, QDPR, BAIAP2, PGM1, PFDN6, AS3MT, PAXX, PPP2R5D, NDUFAF3, RTKN, TAX1BP3, SNX1, EIF2B3, UFL1, SLC25A15, RANBP10, TRAPPC8, GRPEL1, MRPS30, ITSN2, RANBP6, MYH9, MRPL41, GFM2, NFIC, WASHC4, OMA1, CAVIN1, PPCS, REPS2, RAB1B, DNAJB11, RIPK1, PNP, MLXIPL, RBM39, MRPL49, SLC3A2, HNRNPH1, GALE, SET, MYO1E, RPS24, G3BP2, LAP3, SNRPE, RPL13, ABCF2, DARS2, GAR1, RUFY1, UAP1, EIF2B5, GBA1, PGAM5, RPL11, PLEC, RPL18A, SNTB2, HBS1L, MRPS18A, RAE1, LACTB, GET4, RPL7, TMED10, TIMM29, TOR1AIP1, DNM2, FLOT1, NCLN, CAP1, AHCY, COG4, PARVA, PCYT2, GUSB, ATP5PD, COBL, PAPSS2, LAMC1, COL1A1, DEFA3, LRSAM1, SNU13, ARFGAP3, LSS, ALAD, MYO6, KHK, CSDE1, RPL38, TIMM8A, STX4, OGT, ERMP1, TAB1, FAM120A, FASTKD2, USP10, HECTD3, UPF1, PREB, HS1BP3, CPT1A, CLPX, SORBS2, DSP, EXOC5, DTX3L, LGALS1, NUP155, MRPL23, PHB2, MAP1S, FKBP8, CPD, UBE2J1, GNG10, SLC30A9, NIF3L1, ACACB, TOM1, DSC2, TRAPPC6B, GPD2, ETFDH, PARP10, ARCN1, ARHGEF16, NME3, SARS2, BABAM2, TEFM, PLS3, TSLIG3A, DNAJB9, GDA, VWA1, DKC1, ARIH2, MRPL57, PTPN12, EXOSC6, PPP1CB, CPNE3, SHFL, GOT1, PTGR1, GRN, MRE11, UBQLN4, NUP98, MCCC1, DDX3X, DYNC1H1, MAPRE3, WDR13, KIAA1217, TINAGL1, EIF4H, NUP210, SDHA, MRPL4, SORBS1, UBR4, AGPAT5, GIPC1, VPS26A, ATG5, ASCC3, SEPTIN9, MYCBP, UBTF, MTCH2, B3GAT3, RBBP7, SNAP29, RPS12, PSPC1, FXR1, DPYS, RPS2, PES1, MRPL15, TUBA1B, ITIH3, FASTKD5, ESD, COL6A6, TSG101, ABLIM1, HADHB, AFG3L2, CYB5R1, CNOT9, HPD, POLR2B, SLCO1B1, RP2, SLC13A5, SERPINH1, NMD3, SAFB2, IFIT5, ATG3, NCBP1, STK4, WDR37, RBM14, PTGFRN, PDE12, SLC35E1, STX18, FDPS, RTN4IP1, NSUN4, RPL14, TMEM177, DNAJA3, TMX3, SURF1, EIF3A, HADHA, SCRN2, TJP2, HSPG2, H4C1, TM9SF4, PAFAH2, GRB2, ENPP1, ANXA11, UQCRC1, PCBP2, FUBP1, PC, AKAP13, TJP3, SNRPD3, GNS, PSMA4, MAOB, PEX14, XDH, SNX18, COL6A2, SLC39A14, MYO18A, ARHGAP4, VPS16, NHERF1, EMC8, ACSL1, MYL6, NUP107, CHP1, RPL10A, MTX1, QRSL1, SAMM50, NDUFS3, RPS16, ABLIM3, GOLGA4, COTL1, IMMT, COPG1, ADI1, FKBP11, SEC22B, XPC, ARHGAP1, MFN2, UROC1, RRAGC, TOMM40, ZC3HAV1, CHST13, ARAF, ARFGEF2, LGALS3, SDC1, MPP1, ABCB8, RPL4, GAMT, NFU1, EIF5B, MFF, CRYL1, BAG6, DYNLL2, MLYCD, AP2M1, RAB33B, CSNK2A1, EMD, AP3M1, STX17, ACO1, COX20, SLC25A13, FLII, MVP, ARMC8, ACAT2, SUN2, TMEM126A, RBM25, VPS28, NDUFB9, FHL2, COPB1, PIK3R4, SLC25A4, APMAP, JUP, VPS37A, SRPRB, TRIM25, ANPEP, ARHGEF1, PRMT5, ACTB, EIF4A1, G3BP1, UGT1A6, HIP1R, SSB, TBC1D9B, TRAPPC11, SPARC, HOOK2, ATL2, SKIC8, ITIH2, DNAJB4, CNOT1, SDCBP, RPL24, NUMA1, ELMOD2, RPLP2, RAB9A, EML2, UBE4A, MPC2, ECPAS, RPL5, FXR2, MAP2K3, TBC1D15, PTGIS, RPS15A, EPB41, YWHAB, RPS9, RETSAT, TMBIM6, LAMB2, EIF3G, EIF3K, UQCRB, APEH, ADPGK, VPS4B, MAOA, AP3D1, PELO, DNAJC13, RPL12, GRSF1, OVCA2, COL6A3, APOOL, NLRX1, PDCD11, PPP2CA, DMTN, PLEKHA6, DHX30, EXOC2, RHOT1, COPG2, WARS2, SUPV3L1, PTPA, LRPPRC, MTCH1, COMTD1, DSG2, STXBP3, MRPL44, SNX33, NFKB1, APOD, MAPK8, MRPL37, IFT27, ARL8A, TBK1, SNX17, GLG1, PHB1, ACTL6A, NDUFA2, LLGL2, HGH1, PLAA, SPG7, TBXAS1, CHUK, ERC1, SKIC3, NOP56, APBB1IP, FLOT2, LRRC57, MRPL1, RPL36, PARP12, VARS2, GCC1, ARFGAP2, COX5B, ATPAF1, DNAJB12, NDUFA5, SNX9, RAB6D, IPO9, GIT1, TNFAIP2, NUP43, SCRIB, TOR1A, EIF2B4, ANKHD1, PTPN1, ADA, FGD4, HNRNPM, GORASP1, MOV10, TMCO1, TUBB, EFL1, EIF1, PDF, RMDN3, PRPF8, RFC3, SFXN1, SEC16B, SSRP1, DHRS7, SLC35B2, TRIM4, NMNAT1, CPN2, EPM2AIP1, SHROOM1, ACOT8, CISD2, RPSA, TM9SF2, RBM47, ERBIN, SLC25A11, CCZ1, CELF1, GADD45GIP1, PNPT1, VWA8, F11, RAB3GAP2, SLC25A24, XRCC6, LMO7, NDUFV1, LSM14A, XPNPEP1, VPS26C, BCS1L, DTYMK, NGEF, NUDT9, STRN, PI4K2A, AP4S1, RPS4X, SUPT16H, CDK5, WDR18, GLO1, NUP93, TMF1, SIRT2, HAT1, PTGR2, SEC16A, PTPN23, VSIG4, CEACAM1, AGL, TNPO1, SRSF9, EPS8L2, PKP2, MIOS, LARP4B, GCLC, MPRIP, DOCK7, RMC1, NSF, ARHGAP35, MYH14, RPS21, PDZD11, GALT, STK38, ARMC10, KYNU, ATP6V1B2, NTPCR, GAK, SMC3, HIP1, ASL, RPTOR, DDX18, GALNT1, NID1, TNS2, HNRNPH2, EIF2S1, LIMD1, STRN3, GEMIN5, PITHD1, NDUFB7, GNA13, COG8, IBA57, TUBG1, RUVBL1, TUBB2A, MDH1, PPIP5K2, PTBP3, INF2, UGT2B17, TBC1D4, TIMM13, TGM2, PGM3, GMFB, LIN7C, SELENOO, WDR55, SEC24C, MAN2C1, TSFM, HSD17B7, OSTC, FAM177A1, HARS2, CDC42BPB, AIFM2, BAG2, IGF2R, ERLIN2, FECH, SDF2, MYO1C, DTNB, COQ8A, SEC14L2, SPG21, SDHB, CYC1, TAOK3, SYMPK, GUK1, MPI, TUBB4B, COL6A1, NUDT16, EXOSC7, LRRFIP2, FNDC3B, WASHC5, PLEKHA5, DHRS7B, SLC25A44, TM9SF1, DICER1, HNRNPH3, EIF4G2, CNP, EEPD1, WDR45, LMF2, GOPC, DNAJC10, RNF31, PI4KA, CAMK2G, CC2D1B, DDX17, RANBP2, STX5, CSNK2B, ANGPTL6, ATP5F1B, UBAP2L, IMPACT, POR, LONP2, PPA1, PNKD, HNRNPA2B1, GTPBP10, ECSIT, ACSL3, PLOD3, RAB6A, LOC102724594, AGPS, RRAGA, SIRPA, COL4A2, TRIM47, TMED9, TIMM50, PCBD1, PIN1, IKBKG, ARFRP1, CHCHD3, MRM3, NDUFA9, LTA4H, GRIPAP1, NUDT19, ABCF3, COX7A2, SFXN3, NUP214, LEMD2, ITGA6, PSMA2, ZFR, ARHGEF10L, FASTKD4, ARF4, COPE, IPO4, SF3B3, EIF3D, RPS20, RNPEP, NAMPT, PGK1, ANKRD28, MRPL46, STX16, KLC4, UBE2V2, GLIPR2, RAB31, LUC7L3, ACBD3, LMNA, KPNA6, SEC23A, PIH1D1, NDRG2, RFC5, PNPLA6, CCDC47, STAMBP, AP3B1, FDX2, PSMA1, RELA, MRPL28, DNAAF5, SCYL1, RCC1, PAICS, POLR2E, PMVK, SUCLA2, TMED5, LMAN2L, SRI, NDUFS2, CPSF3, STX10, TMTC3, AIP, UTRN, WDR11, UQCRC2, OSBPL9, MAP3K20, KCMF1, USP9X, MYBBP1A, STAT6, THEMIS2, ARHGEF7, CPM, RPS13, GDAP2, ALAS1, HSPB1, CTSB, TFCP2, PLEKHF1, TMSB4X, SELENOI, EIF2B2, DDX19B, CLIC4, SNTB1, CMPK2, MOCS3, DDX39A, DIS3, ERGIC2, SQOR, PEX19, SSR1, CRYZ, ATP6V1A, EXOSC8, ABHD16A, ARL8B, ARHGEF12, TTLL12, MRPS17, SACK1H, HK1, A1CF, SNX4, TTC38, CD63, MBLAC2, ADH5, ISCA2, RARS2, SEC13, MYOF, EHD4, MRPL50, SNX27, TALDO1, CNOT7, CAMK2D, NDUFS1, EFTUD2, TIMM23, GAPVD1, PABPC4, STX12, PALM3, SLC44A1, NDUFS7, TRIM26, GTPBP3, DYNLRB1, ATP2B1, DDX19A, TOP1, RAB3GAP1, RANBP1, ABCD1, LDHB, YME1L1, TFAM, NDUFS4, COG7, ALDH18A1, COPB2, ACY3, JAK1, POLDIP2, SLC25A18, MRPS23, DHX29, COG3, ATP1A1, ABCB7, SEC24B, TRADD, YTHDF2, AGMAT, CAMK1, RPL13A, TMEM11, EEFSEC, STRIP1, CPSF6, ITGAV, LONP1, NDUFB10, HBD, ARHGDIA, HINT1, GNA11, SCFD2, PDS5B, ABHD6, PHF5A, PRKRA, SF3B1, CC2D1A, PICALM, RBM4, SEC24A, PPP1CA, BCKDHB, CDH1, GFPT1, JAGN1, COG2, ADK, GOLGA5, CCDC51, PLXNB2, NOP2, FBL, RUVBL2, TBC1D10A, ERGIC1, HSPA13, AK4, DCAF7, HAAO, APPL2, FARP2, GNAI1, NHP2, DAP3, COPA, RPS6KA3, EXOC3, PDXDC1, NDUFA13, SLC4A1AP, FUBP3, MRPL40, COX11, DECR2, EPB41L5, EMILIN1, HDLBP, TFB1M, PAF1, TRIP11, RDX, GNL1, RPLP0, ICAM1, GIGYF2, ATP2C1, STAT3, PYGL, PABPC1, HNRNPF, LMNB1, STOML2, PNPO, NXF1, BCO2, ACTC1, RPL23, METAP1, MICOS13, NUP62, CAPN7, WDR5, BANF1, EMC2, PEX6, GOLGA2, SEC31A, POLR2I, RGN, GLOD4, CPNE2, STX7, MAN2A1, PRUNE1, BLVRB, GPT, ANP32A, COL18A1, DBT, TCAF1, HAX1, DDX1, PARP14, ALOX5, MRPL3, RPS5, PCYOX1, BBOX1, GNAQ, TRMT112, FTSJ3, RAD50, NUP54, ACADVL, IMPDH2, COPZ1, DNAJC11, TIMM10, HSPA14, NIPSNAP2, INSR, PNPLA8, UBL4A, NCK1, UNG, CUX1, STRN4, RAP2C, TPRG1L, POLR2A, TPM4, MMP24OS, TIMM9, GALM, NAAA, GOLGB1, LRRC59, PPID, TM9SF3, ADSL, STEAP4, VDAC3, GOLGA3, MATR3, DPP4, SLC12A7, NOP58, DPYD, TMX1, MYO1B, PPFIA1, VPS51, MTARC1

Column: 41392_2020_406_MOESM3_ESM.xlsx-Table_S3-2-Unnamed_1
Caption: sites (185 upregulated, 15 downregulated) were differentially expressed (BH-adjusted p-value < 0.01, Supplementary Fig. **S3**)  Supplementary Table S3
Genes (178): SMARCA2, KANK1, STIM1, SRSF3, SRCIN1, ZC3HAV1, PUM1, SMARCC1, TRIP12, CGN, KRT18, PARVA, TFPT, PNKP, CHCHD3, PGRMC1, GBF1, MAPKAP1, BIRC6, TNIK, EIF4G3, EEF1D, ARHGEF11, ZFPM1, ACIN1, BBX, RBM12B, CNP, FARP2, MAP3K5, GNB2, GAK, PCTP, TRIM3, PUM2, PROSER2, HUWE1, SOWAHB, RCC1, PLEKHA6, UBR4, ARHGAP12, CAAP1, HNF1A, UTP14A, PEX1, NCOR1, RICTOR, VIRMA, SEC31A, CLK3, OXSR1, INF2, SACK1H, STX4, ACBD4, MAOA, PCK2, PPP6R3, PIK3R1, PKP2, ARMC10, MIA2, GSK3B, NUP214, USP24, CARHSP1, PLEKHA7, PUS1, SENP3, WAPL, GFPT1, SORBS1, TAX1BP1, ANKS1A, LMNA, ACACB, MYO18A, NRDC, RRAS2, RPL18A, SNIP1, SYNM, FLCN, MAP3K4, RBM14, RBM15, TMF1, IFNAR1, ACSL1, RPS3, PDAP1, ERCC5, RNF113A, CLNS1A, PELP1, PALM3, COPA, PSD4, IL1RAP, TEX2, VDAC1, CPNE3, SHROOM1, DNAJC5, KHSRP, RANBP2, BAZ1B, PRKCA, VIPAS39, SPTAN1, TPI1, SPECC1L, TJP3, SNX27, ZC3H13, RAD9A, LSM14A, ABLIM3, U2AF2, AGMAT, CDC42EP1, ESYT1, APOL1, GIGYF2, SUDS3, TMEM40, STRIP1, MACF1, PHRF1, DCP1A, DSP, TRIM56, COBL, UTP18, SEC16A, ZC3H14, AKT1, TANK, PEX5, PLEC, NPM1, EEPD1, AKAP11, PRPF40A, LYST, FBP1, HSF1, HECTD1, PPFIA1, BMP2K, NUFIP2, FARP1, KLF3, AFDN, COPE, NMD3, DENND4A, HTATSF1, LARP1B, MIGA2, PPFIBP1, MYH10, SIPA1L1, MAST3, FGD4, MFAP1, RPRD1B, NAP1L4, MAP3K2, PDE8A, SRRM1, RFFL, RSRC2, FTSJ3, PATJ, FRK, PLEKHG3

Column: 41392_2020_406_MOESM5_ESM.xlsx-Table_S5-Unnamed_1
Caption: SARS-CoV-2 proteins, and liver-specific and transport function proteins (Supplementary Fig. S10 and Supplementary Table **S5**)  Supplementary Table S5
Genes (202): RPL13A, ELMOD2, THOC5, CAV1, RPS15, DDX5, HNRNPUL1, PACS1, SNX3, TLR3, NUP214, RPS4X, AAAS, LGALS1, PARP10, PABPC1, TRIM56, RPS12, NUP37, RPLP2, RPL11, RPL18A, RPS18, FURIN, ITGB3, PPIB, RPL14, PPIE, HCK, DEFA3, RPL23, DEK, AP2M1, RPL24, LARP1, CDK6, LCN2, RPS10, XRCC6, PML, FADD, RPS16, ELMO1, RPS14, STOM, THOC3, CTDP1, RPS21, NUP85, RPLP0, RPS17, ITGAV, POLR2C, NELFB, HSPB1, ATG16L1, RPL38, RPL35, UVRAG, STAU1, NUP98, THOC2, IFIT5, PI4KA, MYD88, BANF1, PRKRA, STAT2, CHMP4A, LTF, RPS13, TRIM26, GPAM, DNAJC3, RPL27, DDX21, GTF2B, TRIM32, RPL12, NUP54, TRIM14, ANPEP, CHMP1A, TSG101, PPIH, PKN2, PPID, RPL36, LDLR, RPL29, IKBKB, MON1B, RPS25, RPL13, XRCC5, RPL10A, NCAM1, POLR2B, NUP35, APCS, EIF3D, AIMP1, BAD, LAMTOR5, GSN, NUP188, NMT2, EXOSC4, TAP2, CHMP6, UNC13D, LSM14A, RPS15A, ICAM1, YTHDC2, ALYREF, NUP107, CTSB, IKBKG, HCFC1, TBK1, THOC1, RPS24, POLR2I, RPLP1, RIGI, SMARCB1, RPS26, NFIA, RAE1, VPS37A, ITGB5, RELA, DYNLT1, CHUK, TPR, VPS4A, RANBP2, SRC, RAB29, ZC3HAV1, VPS18, RPS5, PTPRC, RPL7A, DHX36, NUP93, RPSA, ACTA2, PSIP1, SRPK2, NUP88, CHMP7, DDX1, PC, VPS28, DDX3X, NUP160, AZU1, CLU, RPS2, RPL23A, VPS4B, RPL17, IFIH1, RPL4, PCBP2, NUP133, DOCK2, NUP62, LGALS9, RPS20, EIF2AK4, NUP155, CHMP2B, MAPK14, NUP210, RPL31, SUPT5H, EIF3A, NUP43, GTF2F1, THOC6, SRPK1, OAS2, RPL7, RPS9, TRIM25, LRSAM1, NLRX1, C1QBP, RPL5, POLR2E, EIF3G, DDX41, PVR, DPP4, POLR2A, PROX1, ABCF3, HPN, RPS27A

Column: 41392_2020_406_MOESM4_ESM.xlsx-Table_S4-2-Unnamed_1
Caption: viral proteins, virus process-related proteins (Supplementary Fig. S9a), and liver function-related proteins (Supplementary Fig. **S4**)  Supplementary Table S4
Genes (430): ICAM1, SEC24C, INPPL1, SEC23B, ABCC2, RPS24, LDLR, POLR2C, IDE, ABCC6, RPS18, TBCA, RPS4X, VPS37A, LAMA5, COL6A2, SRP54, NUP210, RPL23A, PCK1, RPS15A, GIGYF2, PABPC4, RPL24, NUP58, EXOSC8, GBA1, PRKCD, ZC3H18, DEK, RPS5, PVR, SEC23A, SLC27A4, PKLR, ABCF3, ALG5, ARG1, RPL12, TRIM25, ABCD1, FBP2, TSLIG3A, SIL1, RPL4, NUP88, TNPO1, AAAS, TRIM14, RAP1GDS1, TPR, PIK3C2A, CLU, PMPCB, EDEM3, RPS13, ZC3HAV1, THOC2, PML, ACADM, HNF4A, SEC61G, TF, AKAP9, RAB29, ALG8, POLR2B, CPT1A, AIMP1, CHMP6, COL6A1, EIF4E2, RPL23, GTF2B, PC, MOV10, POLR2E, STAU1, AKT2, ITGB1, XRCC5, PABPC1, UNC13D, GOLGB1, PTPRC, LGALS9, SNX3, BAAT, MOGS, PRKRA, GSN, PGK1, RPL27, RALA, C1QBP, NUP54, RAB7A, RAE1, PTGIS, NARS2, EXOSC2, HCFC1, DPP4, AGPS, SLC29A1, RPL36, CDH1, POLR2I, INTS4, TRIM26, FCGRT, CPT2, PTGES2, RPS20, RXRA, DDX41, NUP98, FBLN5, NEK9, COL1A2, NGLY1, BAG5, DNAJC19, CYP3A4, LIAS, AP2M1, CXADR, WFS1, MEPCE, THOC6, RPLP1, IRS2, DHX36, TOMM70, PACS1, SRC, CD74, ITGAV, HMBS, RPS9, ITGB5, MRPS5, PI4K2A, RAB2A, VPS4A, PRKAR2A, SOD1, DDX1, AP3B1, ARF6, LAMB2, SCARB1, AP2A2, TPI1, RPL7A, BRD4, OAS2, KRT18, PPIB, USP13, DLG1, SCAP, DDX3X, DDX10, NR3C1, TLR3, PLAT, ALYREF, APOA1, SEC24D, ELOB, HSPB1, RPS14, RPS2, TIMM9, EXOSC4, SLC27A2, GCC2, SRP72, RPL14, RPS15, CDK6, RXRB, ITGA5, NUP93, ENO3, ABCC3, NDUFAF2, PLSCR1, RPL13A, AFP, COL1A1, BANF1, PRKACA, RPL10A, RPL35, NUP43, ERP44, CTSB, SUPT5H, RPL31, RPSA, MPHOSPH10, GPT2, RPL13, EIF4H, ATE1, CYP2A6, AGK, DDX5, RELA, FADD, NUP188, OTC, CHMP1A, ABCB6, GTF2F1, AASDHPPT, NUP133, MDH1, RHOA, MRPS27, ECSIT, RPS16, BAD, ERO1B, GPT, PPID, TIMM10B, CAV1, RPLP0, IKBKB, ABCB7, GOT1, NPC2, SRPK2, CYB5R3, ASL, PSMD8, NUP35, TOR1A, PIK3R4, ABCC1, EIF3D, LTA4H, MAPK14, NFKB1, RPL11, VIM, PRKAR2B, RAB5C, HDAC2, UBAP2, RIGI, G6PC1, RBM28, TARS2, CHUK, ATP6AP1, RPS26, PPIL3, TRIM32, SYMPK, EXOSC3, APOA4, RPL29, CHMP2B, TJP1, POLR2A, EIF3A, IMPDH2, AHR, NUP155, TMEM97, SLC35B2, ACACB, CSNK2A2, RAB8A, PCBP2, ATM, FN1, PPIE, CWC27, PI4KA, CHMP4A, IFIT5, IRS1, GLA, PARP10, RIPK1, SLC2A13, RBX1, LGALS1, SORBS1, RPL18A, YTHDC2, MYD88, THOC5, ITGB3, TRIM56, EIF2AK4, LTF, AZU1, RPS27A, PGM1, CDK5RAP2, STOM, NUP85, RPL17, NOL10, COL18A1, FBN1, HNF1A, NELFB, FKBP15, RRP9, LAMC1, TSG101, RPS17, TIMM10, COL4A2, SMARCB1, NUP160, RTN4, NHERF1, SELENOS, PDK4, AASS, EIF3G, NUDT19, EXOSC5, LCN2, TBK1, LARP1, CNBP, STAT2, RPS12, PDZD11, THOC1, ECH1, NUP37, ACSS1, MARK3, G3BP2, ANPEP, DPH5, ALOX5, ELOC, GPAM, ASS1, PKN2, GRPEL1, COL4A1, RPLP2, NUTF2, RPL7, NUP214, NCOR1, FYCO1, TOR1AIP1, CHMP7, GTF2F2, XRCC6, VPS18, UPF1, APCS, ACTA2, ERC1, SLC15A4, ATG16L1, ATP6V1A, DOCK2, RPL38, INPP5D, VPS4B, NUP107, RPS21, NFIA, PPIH, HMOX1, UGT2B7, RPL5, RANBP2, CSNK2B, RAB10, PITRM1, GGH, MDN1, UROD, OS9, NLRX1, PTBP2, LARP7, MON1B, SRP19, PLOD2, IFIH1, HECTD1, REEP5, DECR2, VPS28, DDX21, HPN, LAMTOR5, FDPS, MIB1, RPS25, LRSAM1, FAM8A1, HNRNPUL1, TAP2, UVRAG, SCRIB, THOC3, G3BP1, SRPK1, ELMO1, PSIP1, MFGE8, ERLEC1, CDH2, NGDN, SLC4A1, DYNLT1, ACOT8, OCLN, ABCA1, DNAJC3, VPS39, POLA2

Column: 41392_2020_406_MOESM4_ESM.xlsx-Table_S4-3-Supplementary_Table_S4-3_Detailed_information_about_the_proteins_involved_in_the_protein-protein_interaction_network_Fig_S9c
Caption: viral proteins, virus process-related proteins (Supplementary Fig. S9a), and liver function-related proteins (Supplementary Fig. **S4**)  Supplementary Table S4
Genes (518): RPS13, CTDP1, IKBKG, ABCB7, PPIL3, RPL23A, PMPCB, RPL13, PABPC4, STOM, THOC6, MIB1, PPT1, CNBP, HOOK1, RPSA, CSDE1, SCARB1, DDX5, COL6A1, UBAP2, NMT2, DECR2, RPS15, PCK1, DDX41, SLC38A4, SUN2, NFKB1, RAB2A, PSIP1, SEC23A, FADD, SLC12A7, ANO6, LIAS, NUP88, SLC2A13, NUP160, RAB7A, DNAJC3, G3BP1, AP2M1, PTBP2, SEC24C, MOGS, ACTA2, PTGES2, THOC5, TUBGCP3, TRIM32, EDEM3, INTS4, ENO3, RPL7, BRD4, EXOSC3, GTF2F1, ACSL3, TRMT1, TIMM8B, RAB5C, HECTD1, MYCBP2, LSM14A, EIF3A, NUP214, CXADR, LTA4H, G3BP2, SEC24B, RPLP0, ITGB3, DLG1, ALYREF, CTSB, VPS28, AKAP9, TPI1, FURIN, GCC2, NLRX1, ADAM9, RAB10, REEP5, RELA, AGK, SNX3, CDK6, GTF2B, RPS24, POLR2B, TUBGCP2, MARK2, ABCA1, AASDHPPT, ACSS1, CSNK2B, APOA4, ABCB6, DYNLT1, GOLGA7, SRPK2, POLA2, ABCF3, VPS37A, TF, GIGYF2, NOL10, WFS1, AZU1, PIK3R4, HSBP1, SLC12A4, ELMOD2, STAT2, ARG1, SRPK1, DEFA3, GORASP1, ELMO1, WASHC4, PRKAR2B, ITGB5, CAV1, TOR1AIP1, QSOX2, INPP5D, INPPL1, PLSCR1, PIK3C2A, ITGA5, DDX10, ERC1, RPLP2, SRC, LAMA5, FBLN5, PIGO, NCOR1, ECSIT, RPL29, ABCC6, LDLR, LGALS9, AASS, GOT1, ZC3H18, NGLY1, RAB1A, CPT1A, CHMP6, ANPEP, RPS17, ATG16L1, ABCC3, AAAS, DNMT1, DOCK2, TPR, CDH1, LTF, GNB1, G6PC1, SCRIB, GRPEL1, OTC, FBP1, NUP43, RPS16, SEC24D, SRP54, DEK, LCN2, ACACB, IKBKB, EIF4E2, GTF2F2, GBA1, SCCPDH, TSG101, SCAP, LARP4B, RPL12, TRIM25, COL1A1, GOLGA2, PNPLA8, RPL27, SLC35B2, SIGMAR1, LARP1, AGPS, MGST1, LAMC1, DSP, SEC31A, SLC15A4, GPI, MFGE8, CYP3A4, PDK4, RPL4, NDUFAF2, ABCC1, PLD3, PPIH, GPAA1, TNPO1, TJP2, ALDOA, TOR1A, PCNT, UBAP2L, PCSK6, TOMM70, VPS4B, ASS1, TARS2, EXOSC2, IRS1, RPL38, HPN, POLR2A, NGDN, TJP1, RPL35, GPAM, IFIH1, RPL10A, RPS15A, LRSAM1, PKLR, RPS5, SEPSECS, THOC2, RPS18, GPT, ITGAV, GLA, TLR3, STOML2, TBXAS1, NEU1, CHMP2A, TBK1, PEX13, AFP, CHMP4A, PROX1, PRKAR2A, GPT2, ITGB1, PCBP2, HNF4A, ATE1, AP2A2, FN1, RPL31, RPS2, NUP155, RPL36, ELOC, NPC2, NUP85, SLC29A1, THOC3, PACS1, RPL23, RPS14, RPS9, NARS2, NUP107, RBM28, SPART, TRIM56, UNC13D, TAP2, TBCA, SLC27A4, PC, EIF2AK4, RPS27A, NUP188, USP13, ERP44, PKN2, NUDT19, SLC4A1, VIM, ATP1A1, ALG5, PSMD8, ATP6V1A, RPL14, SEC61G, TIMM9, TIMM10, RPL24, SRP19, ABCD1, SLC27A2, ACADM, RPS10, PDZD11, MPHOSPH10, RRP9, KRT18, RPL5, POLR2I, MOV10, XRCC6, HMOX1, NEK9, SIL1, ERLEC1, MDH1, NNMT, NUP35, CHMP7, LONP2, FAM8A1, RAB18, AKAP8L, PML, BAG5, AHR, IMPDH2, PI4KA, SRP72, RALA, PRKACA, ERO1B, IDE, BAD, PPIE, FYCO1, HDAC2, RXRB, SYMPK, ACOT8, GGH, CYP2B6, RAP1GDS1, VPS18, DPP4, NUP133, FCGRT, UVRAG, EIF3G, ZC3HAV1, RPL11, NUP54, PTDSS2, PVR, GOLGB1, RAB14, PLAT, DNAJC19, AGPAT5, NUP93, RPL7A, NUTF2, SEC16A, ECH1, EIF4H, COL1A2, PPID, MARK3, AATF, NUP58, RPS25, OCLN, NUP210, TSLIG3A, ALG8, TIMM10B, MAPK14, HCFC1, CDH2, AKR1B1, STAU1, RAB29, ICAM1, SEC23B, ALG11, AP3B1, BAAT, RPL13A, CHUK, GSN, BANF1, DHX36, RPL17, YTHDC2, COL4A1, MON1B, RPS21, LARP7, COL18A1, HYOU1, UGT2B7, RXRA, OAS2, RBX1, CLU, DDX3X, SUPT5H, CUL2, SOD1, RANBP2, RPL18A, RPS26, VPS39, POLR2E, LAMTOR5, PISD, CDK5RAP2, NHERF1, PTPRC, EXOSC8, MYD88, EXOSC5, IRS2, UPF1, CHMP2B, C1QBP, VPS4A, EXOSC4, TRIM14, MEPCE, APOA1, RPS4X, PGK1, NUP37, SELENOS, TMEM97, RIPK1, RPS20, CSNK2A2, PRKRA, DDX21, HNRNPUL1, OS9, DDX1, AIMP1, CD74, TRIM26, ATP6AP1, ALOX5, CHMP1A, SORBS1, CYP2A6, RAE1, SIRT5, RDX, RAB8A, CPT2, CWC27, POLR2C, NUP62, NR3C1, ETFA, PABPC1, NELFB, ABCB1, THOC1, COL6A2, NFIA, FKBP15, LAMB2, CYB5R3, SEC24A, ATM, TLE1, AKAP8, XRCC5, RPLP1, ASL, HCK, PGM1, FBN1, RPS12, FKBP10, PLOD2, FBP2, PPIB, SLC44A2, IFIT5, RTN4, COL4A2, HSPB1, MDN1, TYSND1, MRPS5, ARF6, PARP10, PITRM1, NUP98, CPS1, RIGI, HNF1A, ABCC2, NCAM1, PTGIS, SMARCB1, PI4K2A, AKT2, VPS11, EIF3D, DPH5, LGALS1, PRKCD, ELOB, MRPS27, FDPS, APCS, RHOA
